Source: Rummagene, which extracts columns of genes from supplementary tables. Genes are given as human symbols even where the study used another organism, and not in the table's order.

Genes (8): MYL7, ABL1, MYH7, RYR2, MYL2, MYH6, NPPA, NPPB
Column: main.nxml--Gene_name
Caption: For a housekeeping gene primer and cardiomyocyte related gene primers, TaqMan assays (Applied Biosystems) (**Table 1**)  Primers list for RT-qPCRABL1NPPANPPBRYR2TN NTMYL2MYL7MYH6MYH7

Paper: PMC6813561
